Paper: PMC10910842
Source: Rummagene, which extracts columns of genes from supplementary tables. Genes are given as human symbols even where the study used another organism, and not in the table's order.

Column: 40364_2024_Article_559.nxml-Table_1-KIFs
Genes (16): CENPE KIF11 KIF14 KIF15 KIF18A KIF1B KIF20A KIF21B KIF23 KIF26B KIF2A KIF2C KIF3B KIF4A KIFC1 KIFC3
